Gene lists read by software from the paper's tables and supplementary files (Rummagene). Names were converted to human gene symbols, whatever the organism studied; row order is not kept.

Genes (6): SLC35D2, SLC35A5, SLC35A2, SLC35D1, SLC35A3, SLC35B4
Column: 41467_2024_55085_MOESM1_ESM.pdf-0-Genes; 41467_2024_55085_MOESM4_ESM.xlsx-Fig_1-Unnamed_9

Genes (20): ADAM8, ADAM10, ADAMTS5, ADAM9, ADAMTS8, BMP1, ADAM17, CAPN11, BSG, ADAMTS9, CAPN10, ADAMTS18, A2M, ADAMTS16, ADAMTS4, ADAMTS1, CAPN1, ADAM15, BCAN, ACAN
Column: 41467_2024_55085_MOESM1_ESM.pdf-20-Unnamed_0

Genes (20): CDH1, CAPN5, CAPN9, CAPN15, CAPN8, CASP3, CAPNS1, COL10A1, CAST, CAPN12, CAPN2, CAPNS2, CD44, CAPN3, CMA1, COL11A1, CAPN13, CAPN6, CAPN7, CAPN14
Column: 41467_2024_55085_MOESM1_ESM.pdf-20-Unnamed_1

Genes (20): TMPRSS6, MMP8, SPOCK3, NCSTN, SCUBE1, PHYKPL, OPTC, PRSS1, MMP9, SPP1, PLG, TIMP2, SCUBE3, NID1, TPSAB1, TIMP1, TLL1, TLL2, PRSS2, PSEN1
Column: 41467_2024_55085_MOESM1_ESM.pdf-20-Unnamed_2

Genes (32): ANKRD28, CARF, ALDH4A1, CBL, AKAP6, CCDC138, ATP2B4, CELF4, CHRM1, BCL6, BNC2, ADGRB2, CHCHD7, CCM2L, AUTS2, B4GALNT1, AMOT, ATP12A, ASB3, ADGRL1, ACTN1, ALK, ARF6, BTG2, BMP4, BEND4, AMD1, ARHGEF2, ATP2B3, ARPP21, CHN2, CAPN1
Column: 41467_2024_55085_MOESM1_ESM.pdf-23-Unnamed_0

Genes (36): E2F3, ERF, EVX1, DNAH17, ERLEC1, CSRP3, DDX17, CSN2, CXCL6, CRYAB, MIDEAS, DSG4, CYP26A1, ELAVL2, CNTD1, CPEB4, CTNND1, DLL4, COA3, CXCR5, FAM53B, EBF1, CLDND2, CXXC5, ECT2, FAM217B, ETS1, EGFL7, DGKA, CREB3, COL15A1, EGR3, DMD, CXCL5, CNTF, ESRRG
Column: 41467_2024_55085_MOESM1_ESM.pdf-23-Unnamed_1

Genes (35): SF1, STAG2, SLTM, SMARCE1, SLC25A28, SCUBE1, RIBC2, SREK1, SOX5, RFX5, SRSF8, SOX2, RHOG, SCN3A, SLCO5A1, SNX20, RTKN2, STC1, RUNX1T1, RAPGEFL1, TCF7L2, SMAD6, SLC35A1, SLC26A9, RGS1, PURA, SOSTDC1, SSBP3, SLC8A3, SLC16A6, SMC1B, SH2D3C, SP6, SEMA3A, RASAL2
Column: 41467_2024_55085_MOESM1_ESM.pdf-23-Unnamed_2

Genes (31): TRERF1, TMEM164, TMEM100, TMEM154, TFAP2D, TRPC5, ZBTB18, PYM1, ZIC1, TOB1, UBE2D1, ZEB2, VPS11, YWHAG, TMEM178A, TLN1, TOMM20, WFIKKN2, ZIC4, TMEM71, TSHZ2, ZNF654, WNT16, ZNF462, VGF, TNFRSF19, TNRC6A, TFDP2, ZNF521, TMOD3, TPT1
Column: 41467_2024_55085_MOESM1_ESM.pdf-23-Unnamed_3

Genes (34): ANGPTL1, ADAM12, ADTRP, CATSPERT, AKR1C1, ANPEP, APCDD1L, AFAP1L1, ALS2CL, AOC2, AMPH, AKR1C2, ANLN, ETNPPL, ADAMTS12, ANXA8L1, ADAMTS6, ANXA8, ANO5, ABHD2, ADAM9, ADAMTS14, AHR, ANK3, AOC3, ADAMTS5, ALDH3B1, ADAMTS1, ANXA1, ABRACL, ANKRD44, ANKRD9, ABI3BP, AKR1C3
Column: 41467_2024_55085_MOESM1_ESM.pdf-24-Unnamed_0

Genes (43): CNTN1, CLDN1, CKS2, CENPP, CDH10, CCNE2, CNIH1, CD300C, CKAP2, CD163L1, CHST15, CDK6, CDKN3, CENPF, CENPH, CD55, CITED4, CDH19, CLDN7, CHST13, CENPK, CDKN2B, CDC20, CEP55, CCND1, CDKN1A, CELF2, CHRD, CLCF1, CLIC3, CGRRF1, CKAP2L, CD68, CDC6, CLIC6, CDK1, CENPE, CD58, CNKSR2, CDH2, CHML, CCNYL1, CKB
Column: 41467_2024_55085_MOESM1_ESM.pdf-24-Unnamed_1

Genes (25): RPSA2, ROR1, RAP2B, RCAN1, RNF180, RPL22L1, RNF152, RRM2, S100A3, RARB, RP2, RNF128, RIPK4, RASGEF1B, RTN2, RIPK3, RARRES1, S100A4, RGCC, RHBDL2, RNPEPL1, RND3, RHPN2, RND1, S100A2
Column: 41467_2024_55085_MOESM1_ESM.pdf-24-Unnamed_2

Genes (37): TMEM154, SYN1, TLR6, TMEM59L, TBX5, TMEM100, SYT11, TIMP3, TGFBI, TENM2, TBC1D9, TCAIM, STXBP6, TMOD1, TM4SF1, TMEM200A, TBC1D7, TGFBR1, TCEAL7, TFPI, TMOD3, TMSB4X, TMEM119, TAGLN2, TNFRSF11A, TFPI2, SYNDIG1, SYTL2, TES, TMEM126A, TMEM150C, TENM3, TBX3, TACSTD2, THY1, TNFAIP6, TCIRG1
Column: 41467_2024_55085_MOESM1_ESM.pdf-24-Unnamed_3

Genes (44): BARX2, BACH1, C1GALT1, ARL4A, ARG2, C10orf105, ARHGAP44, TIGAR, ARID5B, ASPN, BAG2, B3GNT5, BIRC5, ATRNL1, POPDC1, ARHGAP11A, BPGM, C1QTNF1, ASPM, ARHGAP24, DDIAS, CCDC181, BMAL2, BMPR1B, BZW2, BCAS4, ARHGAP9, BUB1, ARHGAP28, ASAP2, AQP1, ARL4C, BIRC7, ATP6AP2, BMP2K, ARSI, B3GNT2, BDNF, ATAD5, BTBD16, C1GALT1C1, BAALC, BUB1B, BRCA2
Column: 41467_2024_55085_MOESM1_ESM.pdf-25-APOBEC3C

Genes (41): CRTAC1, DKK3, COL5A3, DNAJC22, COL8A2, CSDC2, DNAJC12, DSG2, DIAPH3, DIRAS1, DDHD1, DNER, CRLF1, CORO1C, DGKI, RADX, CSRNP1, DPP4, DOP1B, COL24A1, COL15A1, COL6A3, DBNDD1, CYB5R4, COL18A1, DOK6, CYP27B1, COL25A1, COL22A1, DTL, DIXDC1, ACKR3, DEPDC1, COL1A1, CPEB2, COL7A1, DLGAP5, COL8A1, DLX4, CYFIP2, DENND3
Column: 41467_2024_55085_MOESM1_ESM.pdf-25-COL13A1

Genes (44): GADD45B, H2AZ1, GFRA2, ADGRG1, GALNT16, GAS2L3, GALNT12, GJA1, ADGRG2, GNG11, GJB2, GLIS3, HBB, GLIS1, GLRB, GMNN, HEG1, GDF6, GPC4, GLRX, GAS1, GNAI1, GJC1, GSKIP, GALNT13, GPR183, GNPNAT1, FZD10, GPM6B, GINS4, GIPR, HBA2, GLP2R, FZD3, GRIP1, HEBP2, GGH, GPR176, GLRX3, GRIA2, QTMAN, GALNT7, GINS2, GLYATL2
Column: 41467_2024_55085_MOESM1_ESM.pdf-25-FZD1

Genes (38): MAP7, KLRD1, LRRC8E, LRRC8B, LRRC8C, LMNB1, MAD2L1, MARCKS, MET, LEFTY2, MAMDC2, LAMB3, LUM, LIF, LY6D, LMX1B, MARS2, MAP1B, MAPKAPK3, LY96, LOXL1, KPNA2, P3H2, MEOX2, LACC1, LAMC2, LANCL3, LRRFIP1, LYPLA1, MBP, MAGED4B, LMO2, LTBP4, LAMA5, LHX9, MELK, MAP1A, MEX3D
Column: 41467_2024_55085_MOESM1_ESM.pdf-25-KLHL5

Genes (44): PNMA2, PHLDA2, PITPNM3, PLAT, SLC66A3, POSTN, PLXNA2, PGR, PDLIM7, PRDM1, PRSS23, PDGFA, PLEKHG1, PLK4, PTGER2, PRKAR2B, PLAUR, PGM2L1, PSAT1, PREX2, PERP, PODXL, PPP1R14C, PLD1, PLEKHF2, PPTC7, PCDH10, PDGFC, PMAIP1, PCSK5, PTGER1, PODXL2, PLS3, PTGER4, PCDH18, PLXNA4, POPDC3, PPP1R36, PI4K2B, PIM1, PRC1, PDE10A, PROCR, PNP
Column: 41467_2024_55085_MOESM1_ESM.pdf-25-PCDH1

Genes (43): SLITRK6, SLC38A5, SGO2, SLC39A14, SIK1, SCO2, SLFN11, SLC7A5, SLC7A2, SLC16A10, SEMA4D, SLC24A3, SKAP2, SLC31A2, SLC35E4, SHC4, SAMD9, SLC30A1, SLC2A12, SERTAD1, SCD5, SDK1, SGK1, SERINC2, SLC6A6, SHCBP1, SIPA1L2, SEMA5A, SLC44A5, SCX, SH3KBP1, SERPINF1, SIX1, SLC2A5, SERPINB8, PRELID3B, SLC41A2, SGMS2, SEMA3C, S1PR3, SERPINE2, SLC4A7, SERPINE1
Column: 41467_2024_55085_MOESM1_ESM.pdf-25-S100A6

Genes (44): VWC2, TNFSF10, UROC1, UAP1, VEGFC, UPK1B, TSTD1, TREM1, TRPM8, VEPH1, TPX2, VCAN, TTK, ULBP2, WNT16, VPS13A, TUBA1A, TOM1L1, UBAC2, TOP2A, DAW1, TSPAN2, UBE2D1, TYMP, ULBP1, TTC9, CCN4, WNT5B, TRAK1, TNFRSF12A, WNT5A, TNFSF11, VSNL1, TYRO3, TYMS, TSPAN12, UHRF1, TNNI2, TRIM36, UGP2, VANGL1, TSC22D3, VSIG2, UBE2T
Column: 41467_2024_55085_MOESM1_ESM.pdf-25-TNFRSF11B

Genes (18): CCL20, CEP15, CACHD1, MCUB, C1QTNF7, CASP4, CACNA1A, C3orf52, CA12, CCNB2, CBR3, C6orf132, CCDC112, C1QTNF3, CAPS, CCNB1, NICOL1, KNL1
Column: 41467_2024_55085_MOESM1_ESM.pdf-26-C1QTNF2

Genes (17): ECT2, EHD4, EAF2, EMP1, DYSF, DUSP5, E2F1, DUSP8, EGR2, ELMO1, EFHD2, EBF3, EEF1E1, EDEM2, EDNRA, DUSP6, DYNLT3
Column: 41467_2024_55085_MOESM1_ESM.pdf-26-DUSP4

Genes (17): HMGA1, HS3ST2, HEY2, HJURP, HSD17B11, HHIPL1, HUNK, HMGA2, ICA1, HOXB2, HSD3B7, HMMR, HMCN1, HOMER2, HPSE2, HSPB8, HTRA1
Column: 41467_2024_55085_MOESM1_ESM.pdf-26-HES6

Genes (17): MT1F, MMP28, CENPU, MTHFD1L, MICAL2, MUC12, MSX2, MTSS1, MT1A, MT1G, MOB3B, MT1M, MPP7, MICOS10, MSC, MKI67, MOXD1
Column: 41467_2024_55085_MOESM1_ESM.pdf-26-MFSD6

Genes (19): PTX3, RAD51AP2, RAC2, PTTG1, RAD51, PXDN, PTGS2, PTPRD, RAB32, RABIF, RAI14, R3HDML, RAB23, RACGAP1, RAB38, QPCT, PTPRK, PTGFR, RAB31
Column: 41467_2024_55085_MOESM1_ESM.pdf-26-PTGES

Genes (18): SOX11, SNTB1, SPINT1, SORBS2, SPAG1, SPECC1, SPSB4, ST3GAL1, SOWAHC, SOD2, STX1A, SPRY1, ST6GAL2, SORT1, SQOR, SNX10, SNX7, ST6GALNAC5
Column: 41467_2024_55085_MOESM1_ESM.pdf-26-SMIM5

Genes (14): ZWINT, ZNF544, ZNF365, YRDC, ZNF367, YY2, WNT9A, ZIC1, ZNF883, ZWILCH, ZBTB21, ZNF277, ZDHHC2, ZIC4
Column: 41467_2024_55085_MOESM1_ESM.pdf-26-WNT7B

Paper: PMC11794700
